Paper: PMC10014233
Gene lists read by software from the paper's tables and supplementary files (Rummagene). Names were converted to human gene symbols, whatever the organism studied; row order is not kept.

Column: mmc1.pdf-0-Name; mmc1.pdf-19-Na; mmc3.pdf-13-Name; mmc3.pdf-32-Na
Genes (6): HMGB3 HMGB1 HMGA2 HMGB2 HMGN2 HMGN1
